Paper: PMC3418580
Source: Rummagene, which extracts columns of genes from supplementary tables. Genes are given as human symbols even where the study used another organism, and not in the table's order.

Column: fgene-03-00153.nxml--Pharmacogene
Caption: which pass multiple correction thresholds in one of the four genome-wide studies, include COMT, CYP**2**  Liver eQTLs of PharmGKB ‘very important pharmacogenes’aCOMTCYP2D6CYP3A4CYP3A5MTHFRUGT1A1VKORC1
Genes (7): COMT, CYP2D6, CYP3A4, CYP3A5, MTHFR, UGT1A1, VKORC1
